Source: Rummagene, which extracts columns of genes from supplementary tables. Genes are given as human symbols even where the study used another organism, and not in the table's order.

Genes (5): FCER2, CD86, SDC1, CD69, CD19
Column: fimmu-16-1598843.nxml-Table_2-Antigen

Genes (8): CD40LG, CD4, SELL, CD8A, TNFRSF4, CD44, CD69, TNFRSF9
Column: fimmu-16-1598843.nxml-Table_3-Antigen

Paper: PMC12875959
